Paper: PMC11170785
Source: Rummagene, which extracts columns of genes from supplementary tables. Genes are given as human symbols even where the study used another organism, and not in the table's order.

Column: 12931_2024_2845_MOESM2_ESM.xlsx-macro_cluster11_markergene-gene
Genes (173): ABL2, ACSL1, ADA2, AKR1C3, ALDH2, ALDOA, ANXA1, AREG, ARL4A, ATF3, ATP1B3, ATP5F1A, ATP5F1B, ATP5F1C, ATP5F1D, ATP5F1E, ATP5IF1, ATP5MC1, ATP5MC2, ATP5MC3, ATP5ME, ATP5MF, ATP5MG, ATP5MJ, ATP5MK, ATP5PB, ATP5PD, ATP5PF, ATP5PO, B3GNT5, BTG1, CAPS, CCL20, CCL3, CCL4, CD163, CD52, CD74, CEBPD, CENPX, CIMIP1, COPS9, CRIP1, CTSL, CXCL2, CXCL3, CXCL8, CXCR4, DEFB1, DMAC1, DNAJB1, DUSP1, EIF1, ELOB, ELOC, EREG, FABP3, FABP5, FKBP5, FN1, FOS, FOSB, FYB1, GABARAP, GADD45B, GLUL, GPR183, GPX1, GYPC, HLA-A, HLA-B, HLA-C, HLA-DPB1, HLA-DQB1, HLA-DRA, HLA-DRB5, HLA-F, HSP90AA1, HSP90AB1, HSPA1A, HSPA1B, IER3, IFI27, IGSF6, IL1B, JPT1, JUNB, KLF4, KLF6, LGMN, LIMS1, LTA4H, LY6E, LYZ, MCRIP1, MCRIP2, MCUB, METTL26, MMP19, MMP24OS, MT1E, MT1X, MT2A, NBDY, NBEAL1, NFKBIA, NOP53, NPC2, NPM1, NR4A2, NUPR1, PHLDA1, PHLDA3, PLA2G7, PLIN2, PPP1R15A, PSMB9, PTMS, RAB5IF, RACK1, RAP1B, RASGEF1B, RETN, REX1BD, RGS1, RGS2, RND3, RPS17, RPS18, RPS4Y1, RTRAF, S100A13, S100A8, SAMSN1, SAT1, SCGB1A1, SDC2, SELENOF, SELENOH, SELENOK, SELENOS, SELENOT, SELENOW, SEM1, SEPHS2, SERPINA1, SERPING1, SFTPC, SGK1, SLC16A10, SMIM26, SMIM30, SOD2, SQOR, STMP1, TGM2, THBD, THBS1, TIMP1, TMEM190, TNFAIP3, TNNI2, TPPP3, TRIR, TSC22D3, TUBA1B, TUBB4B, UBC, UQCRB, VAMP5, VMO1, ZFAND5, ZFP36
